Paper: PMC10261974
Gene lists read by software from the paper's tables and supplementary files (Rummagene). Names were converted to human gene symbols, whatever the organism studied; row order is not kept.

Column: ECE3-13-e10157.nxml--Gene; ECE3-13-e10157.pdf-7-b
Caption: diverse gene among all species (π = 0.31763) followed by NADH dehydrogenase genes with NAD**2**  Interspecific diversity for all 13 protein‐coding genes on cnidarianATP6ATP8COX1COX2COX3ND1ND2ND3ND4ND4LND5ND6CYTB
Genes (13): MT-ND6 MT-CO2 MT-ND1 MT-CO1 MT-CYB MT-ND2 MT-ATP8 MT-ND4 MT-ND3 MT-ATP6 MT-ND4L MT-ND5 MT-CO3
